Paper: PMC5417601
Gene lists read by software from the paper's tables and supplementary files (Rummagene). Names were converted to human gene symbols, whatever the organism studied; row order is not kept.

Column: pone.0176879.s001.xlsx-Ctrl_vs_UCHL1_KD_result_DEseq_f-id; pone.0176879.s001.xlsx-Sheet1-Gene_ID
Caption: expressed genes were found by RNAseq in the SJ-GBM2 UCHL1 knockdowns and control cells (**S1 File**)  UCHL1 knockdown-associated transcriptome.Three hundred and six differentially expressed genes (adjusted p-value < 0.05) were identified in the two UCHL1 knockdown constructs compared to control SJ-GMB2 cells.(XLSX)  Click here for additional data file
Genes (298): ABCA4, ABL1, ACADSB, ACTA2, ADAMTS15, ADAMTSL1, ADCY8, ADM2, ADRA2C, AHNAK2, ALCAM, ALK, AMBN, ANGPT1, ANKRD1, ANKRD46, APLNR, AQP4, ARFGEF3, ARHGAP29, ARRB1, ARRB2, ASCL1, ASNS, ATP8A1, BAG1, BCHE, BMF, BOC, BTBD2, BTG2, C3AR1, CADM1, CALB1, CC2D1A, CD248, CD68, CDH20, CDH3, CDK18, CDR2, CEBPD, CEBPG, CHAC1, CHRNA1, CNTN1, COL2A1, CORT, CRACD, CREB5, CTHRC1, CTLA4, CXCL12, CXCL14, CXCL5, DCLK1, DCP1A, DDIT3, DIRAS3, DLK1, DLL1, DLX2, DLX3, DLX4, DMRT3, DSCAM, EDN3, EGLN3, EGR2, EIF4E3, ELK3, ELL2, ENO3, ENPP2, EREG, F13A1, F2R, FBXL7, FBXW11, FGF21, FIBCD1, FNDC3A, FOLR1, FOSL1, FOSL2, FOXA2, FRMPD1, FTH1, FXYD6, GAD2, GALNT10, GALNT16, GAP43, GBA1, GCH1, GDF15, GFPT2, GNAL, GNPDA1, GNRHR, GPC4, GPM6A, GPR153, GPX3, GRAP2, GRIA3, GYPC, HAS2, HEY2, HMOX1, HNMT, HS6ST2, HSPA12A, HSPB6, ID3, IGFBP3, IGFBP7, IGLL5, ILRUN, INHBA, INHBE, IRX3, ITGB8, KCNG1, KCNH1, KCNMA1, KCNS3, KCTD12, KLHL4, LAMA5, LAMB3, LCTL, LGR4, LHFPL6, LHX1, LIF, LIPG, LMO3, LPGAT1, LRATD1, LRATD2, LRP12, LRRC15, LRRTM2, LYPD6B, MAF, MAGEB6, MAP2, MAP2K6, MECP2, MEGF10, MEIOB, MEST, MICU3, MMP13, MMP3, MN1, MSI2, MT1E, MT1G, MT1X, MT2A, MTSS1, MVP, MYO10, MYO1D, NALF2, NAP1L3, NETO1, NGFR, NIBAN1, NNMT, NPR3, NUP35, NUPR1, NYNRIN, OGN, OLFML3, ONECUT2, OPLAH, OXGR1, PARM1, PAWR, PCDH7, PDE4B, PDE7B, PDZRN4, PIGM, PIK3R1, PIP5K1C, PLA2G7, PLEKHG1, PLK2, PLOD1, PLP1, PLPP3, PNMA2, POSTN, PPP2R2C, PRKCZ, PRND, PROK2, PRTFDC1, PSME3, PTGER2, PTPN13, PTPN22, PTPRB, PTPRD, PXDC1, RAB3IL1, RAC1, RARRES2, RASGEF1B, RASGRP3, RASSF9, RFTN1, RGS5, RRAGD, RUBCNL, SACK1F, SAMD9, SBSN, SEL1L3, SELENOP, SERPINA3, SERPINB4, SERPINB7, SERPINE1, SERPINE2, SEZ6, SFXN2, SIK3, SIPA1L3, SLC16A14, SLC16A9, SLC1A2, SLC25A25, SLC2A3, SLC32A1, SLC35A4, SLC35B4, SLC39A10, SLC6A15, SLC7A11, SLC7A8, SOCS2, SOCS3, SORL1, SOX5, SP6, SP7, SPHKAP, SPIRE1, STAU1, STC1, STON1, SULF2, TAC1, TAC3, TAGLN, TCN2, TDG, TDRD6, TFPI2, THBS1, TLE5, TLR1, TLR4, TM4SF1, TMEM255A, TMEM87B, TMOD1, TNFAIP1, TNFRSF12A, TOX3, TRIB2, TRIB3, TRIM2, TTC7B, TUBB3, TXLNB, TXNDC12, UBASH3B, UCHL1, UNC13A, UNC5B, VEGFA, VGF, VIM, VWC2, WDR25, WLS, WWC3, ZCCHC12, ZDHHC20, ZNF385B, ZNF704
